Gene lists read by software from the paper's tables and supplementary files (Rummagene). Names were converted to human gene symbols, whatever the organism studied; row order is not kept.

Genes (359): AARS1 ACLY ACTA2 ACTB ACTBL2 ACTN1 ACTN4 ACTR2 ACTR3 AFP AHCY AHSA1 ALDH18A1 ALDOA ALDOC ANP32A ANP32B ANXA5 ANXA6 APEH APEX1 API5 ARF1 ARHGDIA ARHGDIB ARPC2 ASNS ATIC ATP5F1B ATXN10 BZW1 BZW2 C1QBP CALM1 CALR CAND1 CAP1 CAPN1 CAPRIN1 CAPZA1 CAPZB CCT2 CCT3 CCT4 CCT5 CCT6A CCT7 CCT8 CDC37 CLIC1 CLTC CLTCL1 CLUH CMPK1 CNDP2 CNPY2 COPZ1 CORO1A CPNE1 CPNE3 CS CSE1L CSK DARS1 DCK DCTN2 DCTPP1 DDB1 DDX39A DDX39B DDX5 DHX15 DHX9 DIABLO DLD DNAJC8 DNPH1 DPP3 DUT EEF1A1 EEF1A2 EEF1B2 EEF1D EEF1G EEF2 EFTUD2 EIF2A EIF3A EIF3B EIF3C EIF3E EIF3F EIF3I EIF3L EIF4A1 EIF4A3 EIF5 EIF5A EIF6 ELAVL1 ENO2 EPRS1 ERO1A ETF1 EZR FARSB FASN FDPS FEN1 FERMT3 FKBP4 FKBP5 FUBP1 G6PD GANAB GAPDH GARS1 GART GBE1 GDI1 GDI2 GGCT GLO1 GLRX3 GLUD1 GMFB GSPT1 GSS GTF2I H1-2 H2AC4 H2AZ2 H2BC13 H2BC21 H3C15 H4C11 HARS1 HDGF HMGB1 HMGCS1 HNRNPA1 HNRNPA2B1 HNRNPA3 HNRNPAB HNRNPC HNRNPCL1 HNRNPD HNRNPDL HNRNPF HNRNPH1 HNRNPK HNRNPR HNRNPU HPRT1 HSP90AA1 HSP90AB1 HSP90B1 HSPA4 HSPA5 HSPA8 HSPA9 HSPD1 HSPH1 IDE IDH3A ILF2 IPO5 IPO7 IQGAP1 KARS1 KHSRP KPNA2 KPNB1 LCP1 LDHA LDHB LRPPRC MACROH2A2 MCM2 MCM3 MCM4 MCM6 ME2 MSN MYG1 MZB1 NAA15 NAA25 NACA NAP1L1 NAP1L4 NARS1 NASP NME1 NPEPPS NPM1 NSFL1C NUCLEOLIN NUDC NUDT21 NUDT3 NUDT5 OTUB1 P4HB PA2G4 PABPC1 PAFAH1B2 PAFAH1B3 PAICS PARP1 PCNA PDCD10 PDIA3 PDIA4 PDIA6 PFAS PFDN2 PFN1 PGAM1 PGAM2 PGLS PHGDH PLCG2 PMPCB PPA1 PPAT PPIB PPP1R7 PPP2R1A PRDX1 PRDX3 PRKCSH PRMT1 PRPSAP2 PSMA1 PSMA2 PSMA3 PSMA4 PSMA5 PSMA6 PSMA7 PSMB1 PSMB3 PSMB4 PSMB6 PSMB7 PSMB8 PSMB9 PSMC3 PSMD1 PSMD11 PSMD12 PSMD14 PSMD3 PSMD6 PSME1 PSME2 PSME3 PSPH PTBP1 PTBP3 PTGES3 PTPN6 PUS1 RAB7A RAD23A RANBP1 RANBP6 RDX RPL10A RPL11 RPL15 RPL22 RPLP0 RPS15A RPS25 RPS27A RPS3 RPS3A RPS7 RUVBL1 RUVBL2 SARS1 SEPTIN11 SEPTIN6 SEPTIN7 SERPINB9 SERPINC1 SET SF3B3 SFPQ SGTA SHMT1 SHMT2 SLIRP SND1 SNRNP70 SNRPA SNRPA1 SNRPD1 SNRPD2 SNRPD3 SNRPE SPTAN1 SRM SRP14 SRSF1 SRSF2 SSB SSBP1 ST13 STIP1 SUGT1 SWAP70 SYNCRIP TALDO1 TBCA TCL1A TCP1 TLN1 TNPO1 TOP1 TPM1 TPM3 TPM4 TPP2 TTLL12 TTLL3 TUBA1C TUBA4A TUBB TUBB1 TUBB3 TUBB4B TXNDC17 TXNRD1 U2AF2 UBA1 UBA6 UBE2K USP5 VARS1 VBP1 VCP VIM WARS1 XPNPEP1 XPO1 XPOT XRCC5 XRCC6 YARS1 YWHAB YWHAE YWHAG YWHAH YWHAQ YWHAZ ZPR1
Column: media-1.xlsx-GeneLists-Symbol
Caption: these proteins are affected by the infection and thus considered COVID-affected in our analysis (**Supplemental Table 1**)

Genes (347): AARS1 ACLY ACTA2 ACTB ACTBL2 ACTN1 ACTN4 ACTR2 ACTR3 AFP AHCY AHSA1 ALDH18A1 ALDOA ALDOC ANP32A ANP32B ANXA5 ANXA6 APEH APEX1 API5 ARF1 ARHGDIA ARHGDIB ARPC2 ASNS ATIC ATP5F1B ATXN10 BZW1 BZW2 C1QBP CALM1 CALR CAND1 CAP1 CAPN1 CAPRIN1 CAPZA1 CAPZB CCT2 CCT3 CCT4 CCT5 CCT6A CCT7 CCT8 CDC37 CLIC1 CLTC CLTCL1 CLUH CMPK1 CNDP2 CNPY2 CPNE1 CPNE3 CS CSE1L CSK DARS1 DCK DCTN2 DCTPP1 DDB1 DDX39A DDX39B DDX5 DHX15 DHX9 DLD DNAJC8 DNPH1 DPP3 DUT EEF1A1 EEF1A2 EEF1B2 EEF1D EEF1G EEF2 EFTUD2 EIF2A EIF3A EIF3B EIF3C EIF3E EIF3F EIF3I EIF3L EIF4A1 EIF4A3 EIF5 EIF5A EIF6 ELAVL1 EPRS1 ETF1 EZR FARSB FASN FDPS FEN1 FERMT3 FKBP4 FKBP5 FUBP1 G6PD GANAB GAPDH GART GBE1 GDI1 GDI2 GGCT GLRX3 GLUD1 GMFB GSPT1 GSS GTF2I H1-2 H2AC4 H2AZ2 H2BC13 H2BC21 H3C15 H4C11 HARS1 HDGF HMGB1 HMGCS1 HNRNPA1 HNRNPA2B1 HNRNPA3 HNRNPAB HNRNPC HNRNPCL1 HNRNPD HNRNPDL HNRNPF HNRNPH1 HNRNPK HNRNPR HNRNPU HPRT1 HSP90AA1 HSP90AB1 HSP90B1 HSPA4 HSPA5 HSPA8 HSPA9 HSPD1 HSPH1 IDE IDH3A ILF2 IQGAP1 KARS1 KHSRP KPNA2 KPNB1 LCP1 LDHA LDHB LRPPRC MACROH2A2 MCM2 MCM3 MCM4 MCM6 ME2 MSN MYG1 MZB1 NAA15 NAA25 NACA NAP1L1 NAP1L4 NARS1 NASP NME1 NPEPPS NPM1 NSFL1C NUCLEOLIN NUDC NUDT21 NUDT3 NUDT5 P4HB PA2G4 PABPC1 PAFAH1B2 PAFAH1B3 PAICS PARP1 PCNA PDCD10 PDIA3 PDIA4 PDIA6 PFAS PFDN2 PFN1 PGAM1 PGAM2 PGLS PHGDH PLCG2 PMPCB PPA1 PPAT PPIB PPP1R7 PPP2R1A PRDX1 PRDX3 PRKCSH PRMT1 PRPSAP2 PSMA1 PSMA2 PSMA3 PSMA4 PSMA5 PSMA6 PSMA7 PSMB1 PSMB3 PSMB4 PSMB6 PSMB7 PSMB8 PSMB9 PSMC3 PSMD1 PSMD11 PSMD12 PSMD14 PSMD3 PSMD6 PSME1 PSME2 PSME3 PSPH PTBP1 PTBP3 PTGES3 PTPN6 PUS1 RAB7A RAD23A RANBP1 RANBP6 RDX RPL10A RPL11 RPL15 RPL22 RPLP0 RPS15A RPS25 RPS27A RPS3 RPS3A RPS7 RPSA RUVBL1 RUVBL2 SEPTIN11 SEPTIN7 SERPINB9 SERPINC1 SET SF3B3 SFPQ SGTA SHMT1 SHMT2 SLIRP SND1 SNRNP70 SNRPA SNRPA1 SNRPD1 SNRPD2 SNRPD3 SNRPE SPTAN1 SRM SRP14 SRSF1 SRSF2 SSB SSBP1 ST13 STIP1 SUGT1 SWAP70 SYNCRIP TALDO1 TBCA TCL1A TCP1 TLN1 TNPO1 TOP1 TPM1 TPM3 TPM4 TPP2 TTLL12 TTLL3 TUBA1C TUBA4A TUBB TUBB1 TUBB4B TXNDC17 TXNRD1 U2AF2 UBA1 UBA6 UBE2K USP5 VARS1 VBP1 VCP VIM WARS1 XPNPEP1 XPO1 XPOT XRCC5 XRCC6 YARS1 YWHAB YWHAE YWHAG YWHAH YWHAQ YWHAZ ZPR1
Column: nihpp-2021.04.05.438500.nxml--Unnamed_1
Caption: confirmed humoral autoAgs based on prior literature reports of specific autoantibodies (see references in **Table 1**)  DS-affinity autoantigens from HS-Sultan cells and their alteration in COVID-19AARSACLYACTA2ACTBACTBL2ACTN1ACTN4ACTR2ACTR3AFPAHCYAHSA1ALDH18A1ALDOAALDOCANP32AANP32BANP32CANXA5ANXA6APEHAPEX1API5ARF1ARHGDIAARHGDIBARPC2ASNSATICATP5F1BATXN10BZW1BZW2C1QBPCALM1CALRCAND1CAP1CAPN1CAPRIN1CAPZA1CAPZBCCT2CCT3CCT4CCT5CCT6ACCT7CCT8CDC37CLIC1CLTCCLTCL1CLUHCMPK1CNDP2CNPY2C0PZ1C0R01ACPNE1CPNE3CSCSE1LCSKDARSDCKDCTN2DCTPP1DDB1DDX39ADDX39BDDX5DHX15DHX9DIABL0DLDDNAJC8DNPH1DPP3DUTEEF1A1EEF1A2EEF1B2EEF1DEEF1GEEF2EFTUD2EIF2AEIF3AEIF3BEIF3CEIF3EEIF3FEIF3IEIF3LEIF4A1EIF4A3EIF5EIF5AEIF6ELAVL1EN02EPRSER01LETF1EZRFARSBFASNFDPSFEN1FERMT3FKBP4FKBP5FUBP1G6PDGANABGAPDHGARSGARTGBE1GDI1GDI2GGCTGL01GLRX3GLUD1GMFBGSPT1GSSGTF2IH2AFVH2AFY2HARSHDGFHIST1H1CHIST1H2ABHIST1H2BLHIST1H4JHIST2H2BEHIST2H3AHMGB1HMGCS1HNRNPA1HNRNPA2B1HNRNPA3HNRNPABHNRNPCHNRNPCL1HNRNPDHNRNPDLHNRNPFHNRNPH1HNRNPKHNRNPRHNRNPUHPRT1HSP90AA1HSP90AA2HSP90AB1HSP90B1HSPA4HSPA5HSPA8HSPA9HSPD1HSPH1IDEIDH3AILF2IP05IP07IQGAP1KARSKHSRPKPNA2KPNB1LCP1LDHALDHBLRPPRCMCM2MCM3MCM4MCM6ME2MSNMYG1MZB1NAA15NAA25NACANAP1L1NAP1L4NARSNASPNCLNME1NPEPPSNPM1NSFL1CNUDCNUDT21NUDT3NUDT50TUB1P4HBPA2G4PABPC1PAFAH1B2PAFAH1B3PAICSPARP1PCNAPDCD10PDIA3PDIA4PDIA6PFASPFDN2PFDN3PFN1PGAM1PGAM2PGLSPHGDHPLCG2PMPCBPPA1PPATPPIBPPP1R7PPP2R1APRDX1PRDX3PRKCSHPRMT1PRPSAP2PSMA1PSMA2PSMA3PSMA4PSMA5PSMA6PSMA7PSMB1PSMB3PSMB4PSMB6PSMB7PSMB8PSMB9PSMC3PSMD1PSMD11PSMD12PSMD14PSMD3PSMD6PSME1PSME2PSME3PSPHPTBP1PTBP3PTGES3PTPN6PUS1RAB7ARAD23ARANBP1RANBP6RDXRPL10ARPL11RPL15RPL22RPLP0RPS15ARPS25RPS27ARPS3RPS3ARPS7RPSARUVBL1RUVBL2SARSSEPT11SEPT2SEPT7SERPINB9SERPINC1SETSF3B3SFPQSGTASHMT1SHMT2SLIRPSND1SNRNP70SNRPASNRPA1SNRPD1SNRPD2SNRPD3SNRPESPTAN1SRMSRP14SRSF1SRSF2SSBSSBP1ST13STIP1SUGT1SWAP70SYNCRIPTALDO1TBCATCL1ATCP1TLN1TNPO1TOP1TPM1TPM3TPM4TPP2TTLL12TTLL3TUBA1CTUBA4ATUBBTUBB1TUBB4TUBB4BTXNDC17TXNRD1U2AF2UBA1UBA6UBE2KUSP5VARS1VCPVIMWARSXPNPEP1XPO1XPOTXRCC5XRCC6YARSYWHABYWHAEYWHAGYWHAHYWHAQYWHAZZPR1

Paper: PMC8043459
